Gene lists read by software from the paper's tables and supplementary files (Rummagene). Names were converted to human gene symbols, whatever the organism studied; row order is not kept.

Genes (8): RPS13 RPS18 RPS5 RPS29 RPS16 RPS23 RPS24 RPS15
Column: 384_2024_Article_4672.nxml-Table_2-Cell_subsets

Genes (8): RPS28 RPS17 RPS27 RPS20 FAU RPS25 RPS13 RPS19
Column: 384_2024_Article_4672.nxml-Table_3-Cell_subsets

Genes (19): RPS28 RPS27 HTR1E RPS18 RPS20 FAU RPS17 RPS26 RPS25 RPS24 RPS21 RPS5 RPS19 PSMD1 RPS15 RPS13 RPS23 RPS16 RPS29
Column: 384_2024_4672_MOESM1_ESM.docx-2-Cell_subsets; 384_2024_4672_MOESM1_ESM.docx-2-Proportion_pre-NCRT

Paper: PMC11208236
